Paper: PMC8543880
Source: Rummagene, which extracts columns of genes from supplementary tables. Genes are given as human symbols even where the study used another organism, and not in the table's order.

Column: 12886_2021_Article_2141.nxml--Gene_symbol
Caption: To identify target mRNAs for miR-20**3**  Gene transcripts changed by miR-203 mimic and inhibitormiR-203 MimicIGFBP5GNAO1CDKN2BNUCKS1FRAS1TLL1ARID5BAREGPSTPIP2NFATC2
Genes (10): IGFBP5 PSTPIP2 AREG TLL1 GNAO1 FRAS1 NUCKS1 ARID5B CDKN2B NFATC2
